Paper: PMC12339692
Source: Rummagene, which extracts columns of genes from supplementary tables. Genes are given as human symbols even where the study used another organism, and not in the table's order.

Column: 41598_2025_Article_13074.nxml-Table_1-Gene
Genes (10): CEL COMP CPNE7 CXCL8 DPEP1 KRT80 MMP1 MMP3 REG1A SIM2

Column: 41598_2025_Article_13074.nxml-Table_2-Gene
Genes (10): CEMIP COL11A1 ETV4 GDF15 MMP11 NME2 RPS10 SLCO4A1 TGFBI TRIB3

Column: 41598_2025_Article_13074.nxml-Table_3-Genes; 41598_2025_Article_13074.nxml-Table_4-Genes; 41598_2025_Article_13074.nxml-Table_6-Genes
Genes (20): CEL CEMIP COL11A1 COMP CPNE7 CXCL8 DPEP1 ETV4 GDF15 KRT80 MMP1 MMP11 MMP3 NME2 REG1A RPS10 SIM2 SLCO4A1 TGFBI TRIB3
